Paper: PMC6226179 (part 1 of 2)
Gene lists read by software from the paper's tables and supplementary files (Rummagene). Names were converted to human gene symbols, whatever the organism studied; row order is not kept.

Column: pone.0206948.s012.xlsx-Table_S9-target_symbol
Caption: miR-9-5p, miR-196a-5p miR-653-5p in human ADC. Integration of the human miRNA-mRNA datasets with multiMiR (**S6 Table**)  Target genes of altered miRNAs also exhibiting differential expression between human lung adenocarcinoma and normal lung tissue from the TCGA dataset.(XLSX)  Click here for additional data file
Genes (2212): A1CF, A2M, ABCA10, ABCA12, ABCA3, ABCA6, ABCA8, ABCA9, ABCB1, ABCB5, ABCB9, ABCC9, ABCG1, ABCG2, ABHD6, ABI3BP, ABLIM3, ABTB3, ACACB, ACADL, ACE, ACHE, ACKR1, ACKR5, ACOXL, ACP5, ACSBG1, ACSL1, ACSM2A, ACSM2B, ACSM5, ACSS3, ACTG2, ACTN2, ACVRL1, ADA2, ADAM12, ADAM29, ADAM33, ADAMTS1, ADAMTS15, ADAMTS4, ADAMTS8, ADAMTS9, ADAMTSL1, ADAMTSL3, ADAMTSL4, ADARB1, ADARB2, ADCY4, ADCY8, ADCY9, ADCYAP1, ADCYAP1R1, ADGB, ADGRA1, ADGRB3, ADGRD1, ADGRE1, ADGRE3, ADGRG1, ADGRG4, ADGRL2, ADGRL3, ADGRL4, ADH1A, ADH1B, ADIRF, ADORA2A, ADPRH, ADRA1A, ADRA1D, ADRB1, ADRB2, ADTRP, AFAP1L1, AFF3, AFP, AGBL1, AGER, AGPAT4, AGTPBP1, AGTR1, AGTR2, AHNAK, AIM2, AJAP1, AK4, AK7, AKAP13, AKAP14, AKAP7, AKT3, ALAS2, ALDH2, ALDOA, ALDOB, ALG8, ALKAL1, ALKAL2, ALOX15, ALOX5, ALOX5AP, ALPL, AMIGO1, AMOTL1, AMOTL2, ANGPT1, ANGPT4, ANGPTL1, ANGPTL3, ANGPTL5, ANGPTL7, ANKRD1, ANKRD23, ANKRD29, ANKRD33B, ANKRD34C, ANKS1A, ANLN, ANO2, ANOS1, ANP32E, ANXA3, AOC2, AOC3, AOX1, AP1S1, AP1S2, APBB1, APLN, APLNR, APOA1, APOBR, APOC1, APOL3, APOLD1, AQP1, AQP10, AQP11, AQP4, AQP9, ARAP2, ARAP3, ARC, ARG1, ARHGAP11A, ARHGAP18, ARHGAP23, ARHGAP24, ARHGAP29, ARHGAP30, ARHGAP31, ARHGAP44, ARHGAP6, ARHGEF10, ARHGEF15, ARHGEF26, ARHGEF37, ARHGEF6, ARID5A, ARMC2, ARMCX1, ARRB1, ARRDC4, ARSF, ART4, ASCL1, ASF1B, ASPA, ASPH, ASPNAT, ASPRV1, ATAD2, ATAD5, ATF3, ATOH8, ATP10A, ATP10B, ATP1A2, ATP1B1, ATP1B2, AVL9, AVPR2, AWAT2, AXIN2, B3GALNT1, BACE2, BARX2, BASP1, BCHE, BCL2A1, BCL2L2, BCL6B, BCL9, BCO2, BDH1, BDNF, BEST1, BEST4, BET1, BEX5, BMP2, BMPER, BMPR2, BMX, BNIP5, BOLL, BPIFA1, BRDT, BST1, BTBD16, BTG2, BTK, BTNL3, BTNL9, BZW2, C10orf105, C10orf67, C10orf71, C11orf21, C11orf96, C14orf132, C14orf180, C16orf78, C1QA, C1QB, C1QC, C1QTNF2, C1QTNF7, C1orf105, C1orf115, C1orf162, C1orf198, C1orf74, C1orf87, C20orf202, C22orf15, C2orf72, C3orf70, C5AR1, C5orf34, C6, C6orf118, C6orf15, C7, C8B, CA1, CA10, CA2, CA3, CA4, CA7, CAB39L, CABCOCO1, CABP5, CACHD1, CACNA1E, CACNA2D2, CACNB4, CACNG2, CADM1, CADM3, CADM4, CAGE1, CALCA, CALCOCO1, CALCRL, CALHM4, CALHM5, CALN1, CAMK2A, CAMK2N2, CAPN11, CAPN3, CAPN5, CAPS, CAPSL, CARD11, CARD16, CASKIN2, CASP12, CASP5, CASQ2, CASS4, CAT, CATIP, CATSPERD, CATSPERT, CAV1, CAV2, CAV3, CAVIN1, CAVIN2, CBFA2T3, CBLC, CBX3, CBX7, CBX8, CC2D2B, CCBE1, CCDC102B, CCDC141, CCDC146, CCDC152, CCDC167, CCDC17, CCDC178, CCDC34, CCDC39, CCDC50, CCDC69, CCDC74B, CCDC78, CCDC81, CCDC85A, CCDC89, CCIN, CCL16, CCL2, CCL23, CCL7, CCM2L, CCN1, CCN2, CCN5, CCNA1, CCNA2, CCNB1, CCND2, CCNE2, CD101, CD163, CD244, CD2AP, CD300E, CD300LF, CD300LG, CD302, CD33, CD34, CD36, CD37, CD52, CD53, CD5L, CD68, CD69, CD83, CD93, CDC25A, CDCA7, CDH13, CDH17, CDH19, CDH22, CDH23, CDH5, CDK15, CDK5R1, CDKL1, CDKL5, CDKN2B, CDO1, CEACAM21, CELF2, CELF3, CELF5, CELSR3, CEMIP, CENPF, CENPL, CEP55, CERCAM, CERS6, CFAP100, CFAP107, CFAP157, CFAP161, CFAP206, CFAP20DC, CFAP276, CFAP299, CFAP43, CFAP46, CFAP52, CFAP53, CFAP57, CFAP58, CFAP61, CFAP65, CFAP73, CFAP77, CFL2, CFP, CGNL1, CHAF1B, CHEK1, CHI3L2, CHL1, CHRDL1, CHRM1, CHRM2, CHRNA2, CHRNA4, CHST7, CIART, CIBAR2, CILP, CIMAP1C, CIMIP1, CIMIP2B, CIMIP5, CIMIP6, CIT, CKMT1B, CKS1B, CLCF1, CLDN11, CLDN12, CLDN18, CLDN2, CLDN5, CLEC12A, CLEC12B, CLEC14A, CLEC1A, CLEC1B, CLEC4D, CLEC4E, CLEC4M, CLEC9A, CLIC5, CLXN, CMTM2, CNGB3, CNIH3, CNKSR2, CNN1, CNR1, CNRIP1, CNTFR, CNTN4, CNTN6, CNTNAP3B, COBL, COL10A1, COL11A1, COL13A1, COL1A1, COL1A2, COL24A1, COL25A1, COL2A1, COL4A3, COL4A4, COL5A2, COL6A5, COL6A6, COL9A1, COL9A3, COLEC10, COLEC12, CORO2B, CPA1, CPA3, CPAMD8, CPD, CR2, CRACD, CRB2, CRH, CRHBP, CRIM1, CRISPLD2, CRTAC1, CRY2, CRYAB, CSF2RB, CSF3, CSF3R, CSMD2, CSRNP1, CST5, CSTA, CTH, CTHRC1, CTIF, CTNNAL1, CTRB1, CWH43, CX3CR1, CXCL12, CXCL13, CXCL14, CXCL2, CXCL3, CXCR1, CXCR2, CYBB, CYBRD1, CYGB, CYP17A1, CYP1A1, CYP1A2, CYP24A1, CYP26A1, CYP26B1, CYP27A1, CYP2F1, CYP3A7, CYP4B1, CYP7A1, CYRIA, CYTL1, CYYR1, DAAM2, DAB2, DAB2IP, DACH1, DAO, DAPK1, DAPK2, DBF4, DCBLD2, DCC, DCDC2B, DCHS1, DCN, DDO, DDR2, DENND2A, DENND3, DEPDC7, DEPP1, DEPTOR, DERL3, DES, DHH, DIPK2B, DIRAS1, DIXDC1, DKK2, DKK3, DLC1, DLEC1, DLG5, DLL1, DLX3, DLX4, DLX5, DLX6, DMBX1, DMP1, DMRT3, DMRTA2, DNAAF1, DNAAF8, DNAAF9, DNAH10, DNAH14, DNAH6, DNAH9, DNAI1, DNAI2, DNAI3, DNAI4, DNAJB4, DNAJC5B, DNASE1L3, DNASE2B, DNMT3A, DNMT3B, DNTTIP1, DOCK11, DOCK2, DOCK3, DOCK4, DOCK8, DOK2, DOK6, DPEP2, DPP10, DPP6, DPT, DPY19L1, DPYS, DPYSL2, DRC11, DRC12, DRC2, DRC3, DRC5, DRP2, DST, DTHD1, DTL, DTX2, DUOX1, DUOXA1, DUS1L, DUS4L, DUSP1, DUSP26, DUSP4, DUSP9, DUXA, DYDC1, DYDC2, DYNC2H1, DYNLRB2, DYNLT4, DYNLT5, DZIP1L, E2F1, E2F2, E2F3, E2F5, E2F7, E2F8, EBF1, ECM2, ECRG4, ECSCR, ECT2, ECT2L, EDN1, EDN3, EDNRB, EFCAB10, EFEMP1, EFHB, EFNA3, EFNA4, EFNA5, EFR3B, EGFL7, EGLN3, EGR1, EGR2, EGR3, EHD2, ELAPOR2, ELAVL2, ELAVL4, ELMO1, ELMOD1, ELOVL4, ELOVL6, EMB, EMCN, EMILIN2, EML1, EMP1, EMP2, EN2, ENC1, ENDOU, ENG, ENKUR, ENPP2, ENPP6, ENTREP1, ENTREP2, EPAS1, EPB41L2, EPB41L3, EPB42, EPCIP, EPHA8, EPHB6, EPM2A, EPOP, ERBB4, EREG, ERG, ERICH4, ERO1A, ERVFRD-1, ESAM, ESPN, ESRP1, ESYT3, ETNK2, ETS1, ETV1, ETV5, EVI2B, EXD1, EXO1, EXOC3L1, EZH2, F10, F11, F2RL3, F8, FAAH2, FABP12, FABP4, FABP5, FAM107A, FAM110D, FAM124A, FAM124B, FAM131C, FAM13C, FAM162B, FAM167A, FAM167B, FAM180A, FAM180B, FAM181A, FAM184A, FAM216B, FAM241A, FAM3C, FAM43A, FAM47E-STBD1, FAM81A, FANCA, FAP, FAR2, FAT2, FAT3, FAT4, FAXC, FBLN1, FBLN5, FBN3, FBP1, FBXL19, FBXL7, FBXO15, FBXO32, FBXO41, FBXO43, FBXO47, FCAR, FCER1G, FCGR3A, FCGR3B, FCN1, FCN3, FCRL2, FCRLA, FDCSP, FERMT2, FERMT3, FEZ1, FEZF1, FGD2, FGD3, FGD5, FGD6, FGF10, FGF11, FGF14, FGF2, FGF5, FGFBP2, FGFR2, FGFR4, FGL1, FGR, FHAD1, FHDC1, FHL1, FHL2, FHL5, FIBIN, FIGLA, FILIP1, FKBP3, FKBP4, FLACC1, FLI1, FLRT3, FLT4, FLVCR1, FLVCR2, FMO2, FMO3, FOS, FOSB, FOXD2, FOXD3, FOXF1, FOXF2, FOXM1, FOXQ1, FPR1, FPR2, FRAS1, FRMD3, FRMD4A, FRMD4B, FRMD5, FRMPD1, FRMPD4, FRY, FSHR, FSTL3, FSTL4, FUT8, FUT9, FXYD6, FZD3, FZD4, FZD9, G6PC2, GAB1, GAB2, GAB3, GABRA3, GABRA5, GADD45B, GADL1, GALE, GALNT13, GALNT14, GALNT15, GALNT3, GALNT7, GALNT9, GAP43, GAPDH, GAS1, GAS6, GAS7, GASK1A, GATA1, GATA2, GATA5, GATA6, GBP4, GBX2, GCLC, GCLM, GDA, GDF10, GDNF, GDPD1, GFI1B, GFOD1, GFPT1, GFRA1, GFRA2, GFUS, GHR, GIMAP1, GIMAP4, GIMAP5, GIMAP6, GIMAP7, GIMAP8, GIPC2, GIPC3, GJA1, GJA4, GJA5, GJB2, GJC2, GLB1L2, GLDC, GLDN, GLIPR2, GLP2R, GLRA3, GLT1D1, GMFG, GNAQ, GNB3, GNG11, GNG7, GNGT2, GNPNAT1, GOLM1, GOT1, GP9, GPA33, GPBAR1, GPC2, GPC3, GPD1, GPER1, GPIHBP1, GPM6A, GPM6B, GPR146, GPR162, GPR17, GPR37, GPR4, GPR65, GPR88, GPRASP1, GPRC5A, GPRIN2, GPT2, GPX3, GRAMD2A, GREM1, GRHL1, GRIA1, GRID1, GRID2IP, GRIK2, GRIK4, GRIP1, GRK5, GRM3, GSG1L, GSTA3, GSTM5, GUCY1A2, GUCY2C, GYG2, GYPA, GYPB, GYPC, GYPE, HACD4, HAPLN2, HAS1, HASPIN, HBA1, HBB, HBEGF, HBG1, HBG2, HCAR3, HCK, HCN2, HCN3, HDC, HECW1, HECW2, HEG1, HELLS, HEMGN, HEPHL1, HEY2, HEYL, HGF, HHIP, HIGD1B, HK3, HLA-DRB1, HLA-E, HLF, HLX, HMBS, HMGA1, HMGA2, HMGCLL1, HOATZ, HOOK1, HORMAD1, HORMAD2, HOXA1, HOXA11, HOXA13, HOXA4, HOXA5, HOXC13, HOXC9, HOXD1, HPCAL1, HPGDS, HPRT1, HPS5, HPSE2, HRCT1, HSD17B6, HSPA12B, HSPB2, HSPB3, HSPB6, HSPB7, HSPB8, HSPD1, HTR3C, HVCN1, HYAL1, HYAL2, HYDIN, IBSP, ID2, ID3, ID4, IDH1, IDH2, IFI30, IGF2BP1, IGF2BP3, IGFBP3, IGLON5, IGSF1, IGSF10, IHH, IL11RA, IL13, IL16, IL17D, IL18R1, IL1A, IL1RAPL2, IL20, IL20RA, IL27, IL33, IL33R, IL5RA, IL6, IL7R, INA, INKA1, INKA2, INMT, INPP5K, INSIG1, INTS13, INTS8, IQCN, IQGAP3, IQSEC3, IQUB, IRF8, ITGA2, ITGA8, ITGAL, ITGAM, ITGAX, ITGB4, ITGB8, ITIH3, ITIH5, ITM2A, ITPKC, ITPRIP, IZUMO1, JAKMIP3, JAM2, JAM3, JAML, JCAD, JDP2, JPH2, JPH4, JPT1, JUN, JUNB, JUND, KANK2, KANK4, KAT2B, KAZN, KCNA4, KCNA5, KCNA6, KCNAB1, KCNAB2, KCNC2, KCND2, KCNE1, KCNIP1, KCNJ10, KCNJ2, KCNJ5, KCNJ8, KCNK1, KCNK3, KCNMB2, KCNN3, KCNN4, KCNQ3, KCNQ5, KCNRG, KCNT2, KCNV1, KCTD12, KCTD16, KCTD4, KDELR2, KDM5B, KHDC4, KHDRBS2, KIAA0040, KIAA0408, KIF11, KIF17, KIF18A, KIF1C, KIF23, KIF26A, KIF26B, KIF5A, KIF6, KIRREL2, KL, KLF13, KLF15, KLF17, KLF2, KLF4, KLF6, KLF9, KLHL10, KLHL29, KLHL32, KLRF1, KMO, KRT222, KRT27, KRT4, KRT79, L1TD1, LAIR1, LAMA4, LAMB2, LAMB4, LAMC3, LAMP3, LAMP5, LAPTM5, LATS2, LBH, LBP, LCOR, LCP1, LDAF1, LDB2, LDB3, LDHA, LDLR, LDLRAD1, LEFTY2, LEPR, LFNG, LGALSL, LGI3, LGI4, LGR4, LGSN, LHFPL3, LHFPL6, LHX2, LHX5, LHX6, LIFR, LILRA1, LILRA2, LILRA3, LILRA5, LILRA6, LILRB3, LIM2, LIMCH1, LIMD1, LIMS2, LIN28A, LIN28B, LIN7A, LINGO1, LMCD1, LMNTD1, LMO2, LMO7, LMOD1, LMOD3, LMTK1, LOC728392, LOXHD1, LPA, LPGAT1, LPL, LPXN, LRCH2, LRFN2, LRP1, LRP2BP, LRRC10B, LRRC15, LRRC18, LRRC2, LRRC25, LRRC32, LRRC36, LRRC4, LRRC46, LRRC49, LRRC70, LRRC71, LRRC74A, LRRC8C, LRRK2, LRRN1, LRRN3, LRRN4CL, LRRTM2, LRRTM4, LSAMP, LST1, LTBP4, LY6G6F, LY86, LYPLA1, LYVE1, LYZ, MAB21L2, MACC1, MACF1, MAFF, MAGI1, MAGI2, MAL, MAMDC2, MANEAL, MAOB, MAP1LC3C, MAP3K15, MAP3K3, MAP3K8, MAP6, MAPK10, MARCKSL1, MARCO, MASP1, MBOAT2, MCAM, MCC, MCEMP1, MCF2, MDGA1, MDH1B, MDK, MEFV, MEGF10, MEIS1, MELK, MEOX1, MEOX2, MET, METTL21C, MFAP3L, MFAP4, MFNG, MFSD2A, MGAT3, MGP, MICAL2, MINAR1, MITF, MIX23, MLC1, MME, MMP1, MMP11, MMP14, MMP19, MMP8, MMRN1, MMRN2, MNDA, MNX1, MOB3B, MOCS1, MOGAT1, MORN5, MPDZ, MPIG6B, MRAS, MRC1, MRGPRF, MS4A14, MS4A2, MS4A4A, MS4A7, MSI1, MSI2, MSR1, MSRB3, MSX1, MT1A, MT1M, MT1X, MTHFD2, MTMR10, MTURN, MUSK, MUSTN1, MXRA5, MYADM, MYBL1, MYBL2, MYCN, MYCT1, MYH10, MYH11, MYH2, MYL1, MYL3, MYLK, MYLK3, MYO1F, MYOC, MYOCD, MYOM2, MYOZ1, MYOZ3, MYRIP, MYZAP, N4BP2L1, NAALAD2, NAALADL1, NAALADL2, NALF2, NAP1L5, NATD1, NCAM1, NCAN, NCF1, NCF2, NCKAP1L, NCKAP5, NDNF, NDP, NDRG2, NDRG4, NDST1, NEBL, NECAB1, NECTIN1, NEDD9, NEFH, NEGR1, NEK10, NEK5, NELL2, NET1, NETO1, NETO2, NEXN, NFAM1, NFASC, NFATC1, NFIX, NFKBIZ, NHS, NHSL1, NHSL2, NKD1, NKD2, NKG7, NKX2-4, NLN, NLRP11, NLRP14, NME4, NME9, NMUR1, NOS1, NOSTRIN, NOTCH1, NOTCH4, NOVA2, NOX4, NPNT, NPR1, NPR2, NPR3, NPTX1, NPTX2, NR2E1, NR4A1, NR4A3, NR5A2, NRG1, NRG3, NRGN, NRIP3, NRK, NRN1, NRXN1, NT5E, NTM, NTN4, NTNG1, NTRK2, NTRK3, NUP62CL, NXF3, NXPH1, NXPH3, NXPH4, OAZ3, ODAD1, ODAD2, ODAD3, ODAD4, ODAM, ODC1, OGN, OLA1, OLFM4, OLFML1, OLR1, ONECUT1, ONECUT2, OR10A3, OR2W3, OR5AK2, OR5K2, OR5P2, OR6K3, OSBPL6, OSCAR, OSR1, OSR2, OTC, OTUD1, OTX1, OVCH1, OVOL1, P2RX1, P2RX2, P2RX6, P2RX7, P2RY1, P2RY14, P3H2, PABPC5, PACRG, PADI1, PADI4, PAH, PAK1, PAK3, PAK5, PALM, PALM2AKAP2, PALMD, PAMR1, PAPSS2, PAQR5, PARD3B, PARPBP, PAX3, PAX6, PAX7, PAX9, PC, PCARE, PCDH10, PCDH12, PCDH15, PCDH17, PCDH7, PCDH9, PCDHA1, PCDHB4, PCDHGA12, PCDHGA9, PCDHGB7, PCDHGC3, PCNA, PCOLCE2, PCYT1B, PDCD6, PDE1B, PDE2A, PDE4C, PDE5A, PDE7B, PDE8B, PDGFB, PDIA4, PDK1, PDK4, PDLIM1, PDLIM2, PDPN, PDZD2, PDZD4, PDZD9, PDZRN3, PDZRN4, PEAK1, PEAK3, PEAR1, PECAM1, PEG3, PER1, PFDN6, PFN2, PFN4, PGLYRP1, PGM2L1, PGM5, PGPEP1L, PGR, PHACTR1, PHACTR2, PHEX, PHKA1, PHLDA2, PHLDB2, PHOSPHO1, PHOX2B, PI16, PID1, PIERCE1, PIEZO2, PIK3R1, PIK3R5, PILRA, PIP5K1B, PITX2, PKD1L1, PKDCC, PKHD1L1, PKIB, PKIG, PKNOX2, PLA2G3, PLA2G4A, PLA2G4F, PLA2G5, PLAC9, PLAGL1, PLAT, PLAU, PLCE1, PLCL1, PLEKHG6, PLEKHH2, PLEKHO2, PLG, PLLP, PLOD2, PLPP3, PLPP7, PLSCR4, PLXNB3, PMP22, PNOC, PNPLA6, PODXL, POF1B, POLB, POLQ, POPDC1, POU3F2, POU4F1, PPARG, PPARGC1B, PPAT, PPBP, PPFIBP1, PPIL1, PPIL6, PPM1F, PPP1R14A, PPP1R14B, PPP1R15A, PPP1R16B, PPP1R42, PPP2R2C, PPP4R4, PRCD, PRDM11, PRDM12, PRDM13, PRDM5, PRELP, PREX1, PREX2, PRF1, PRG4, PRICKLE1, PRICKLE2, PRIMA1, PRKCE, PRKCH, PRKCQ, PRKD1, PRKG1, PRKG2, PRLR, PRND, PROK2, PROS1, PRR11, PRR29, PRR32, PRR7, PRSS35, PRTFDC1, PRX, PSAT1, PTCRA, PTGDR2, PTGDS, PTGER4, PTGIR, PTGIS, PTH1R, PTHLH, PTPN1, PTPN21, PTPN5, PTPRB, PTPRD, PTPRM, PTPRO, PTPRQ, PTPRZ1, PTX3, PURG, PUS7, PXDC1, PYGM, PZP, QKI, QRFPR, RAB11FIP1, RAB15, RAB3B, RAB40A, RAB5IF, RACGAP1, RAD51, RADIL, RADX, RAI2, RALGPS2, RAMP3, RANBP3L, RAPGEF3, RAPGEF4, RAPGEFL1, RASGEF1A, RASGEF1B, RASGRF1, RASGRP2, RASGRP4, RASIP1, RASL10B, RASL12, RASSF2, RASSF8, RBMS2, RBMS3, RBP2, RBP4, RBP7, RCAN1, RCC1, RCC2, RD3, RECK, REEP1, REM1, RERG, RET, RFLNB, RFX2, RGN, RGR, RGS13, RGS16, RGS17, RGS20, RGS22, RGS7, RGS9, RGS9BP, RHEX, RHOJ, RHPN2, RIBC1, RILPL2, RIMS2, RIPOR1, RMI1, RNF112, RNF122, RNF144B, RNF182, RNF43, ROBO2, ROBO4, ROPN1L, ROR1, RORA, RPGR, RPH3A, RRAS, RS1, RSPH1, RSPH14, RSPH4A, RSPH9, RSPO1, RSPO2, RSPO4, RTKN2, RTL3, RTN1, RUNDC3B, RUNX1T1, RUNX2, RUSC1, RUSC2, RXFP1, RXFP2, RXRG, RYR2, S100A3, S100A8, S1PR1, S1PR4, S1PR5, SALL1, SALL4, SAMD10, SAMD14, SAMD4A, SAMHD1, SASH1, SASH3, SASS6, SATB2, SAXO2, SBK1, SCARA3, SCARA5, SCARF1, SCD5, SCHIP1, SCIMP, SCN11A, SCN1A, SCN2B, SCN3B, SCN4A, SCN4B, SCN7A, SCN8A, SCUBE1, SCUBE3, SEC14L1, SEC14L3, SEC14L4, SEC14L6, SECISBP2L, SEL1L2, SELE, SELENBP1, SELENOI, SELENOP, SELP, SELPLG, SEMA3A, SEMA3B, SEMA3D, SEMA3G, SEMA4B, SEMA5A, SEMA6A, SEMA6B, SEMA6D, SERINC1, SERPINA9, SERPINE3, SERPING1, SERTM1, SESN1, SEZ6, SFRP5, SFTPA1, SFTPA2, SFTPC, SGCA, SGCE, SGCG, SGK1, SGMS2, SH2D1B, SH2D3C, SH2D4B, SH3BP5, SH3GL2, SH3GL3, SHANK3, SHCBP1, SHOX2, SHROOM4, SIDT2, SIGLEC1, SIGLEC11, SIGLEC14, SIGLEC5, SIGLEC6, SIGLEC7, SIGLEC9, SIM1, SIRPA, SIRPB1, SIRPB2, SIRPD, SIX1, SIX4, SKP2, SLA, SLC11A1, SLC12A4, SLC14A1, SLC15A2, SLC15A3, SLC16A14, SLC16A6, SLC16A9, SLC19A3, SLC1A1, SLC22A10, SLC22A12, SLC22A4, SLC24A2, SLC24A4, SLC25A15, SLC25A25, SLC25A39, SLC26A6, SLC27A6, SLC2A2, SLC2A3, SLC2A9, SLC31A2, SLC35F3, SLC38A4, SLC39A11, SLC39A5, SLC39A8, SLC41A2, SLC44A5, SLC46A2, SLC4A1, SLC50A1, SLC5A3, SLC5A4, SLC5A9, SLC6A12, SLC6A13, SLC6A17, SLC6A4, SLC7A10, SLC7A11, SLC7A7, SLC8A1, SLC8A3, SLC9A2, SLCO1A2, SLCO2A1, SLCO2B1, SLCO5A1, SLFNL1, SLIT2, SLIT3, SLITRK2, SLITRK3, SMAD6, SMAD7, SMAD9, SMOC1, SMTNL2, SNCA, SNRK, SNTG2, SNTN, SNX22, SNX25, SOBP, SOCS2, SOCS3, SOD3, SORBS1, SORBS3, SOSTDC1, SOX1, SOX11, SOX12, SOX17, SOX18, SOX21, SOX4, SOX5, SOX7, SOX9, SP5, SP8, SPAG8, SPARCL1, SPATA18, SPATA19, SPATA4, SPATS1, SPHKAP, SPI1, SPMIP6, SPN, SPOCK1, SPOCK2, SPP1, SPRY4, SPRYD7, SPTB, SPTBN1, SPTBN2, SPTSSB, SRCIN1, SRGN, SRL, SRPX, SRRM4, SRSF12, SSTR1, SSTR4, ST6GALNAC2, ST6GALNAC3, ST6GALNAC5, ST6GALNAC6, ST8SIA2, ST8SIA6, STAB2, STAC, STAC3, STARD13, STARD8, STARD9, STEAP1, STEAP2, STIL, STK39, STOM, STOML3, STON1, STON1-GTF2A1L, STUM, STX11, STXBP5L, STXBP6, SULF1, SULT1A1, SULT1C4, SULT4A1, SUSD2, SUV39H2, SVEP1, SYDE1, SYN2, SYNC, SYNDIG1, SYNDIG1L, SYNE1, SYNE3, SYNGR3, SYNM, SYNPO, SYNPO2, SYNPO2L, SYNPR, SYP, SYT1, SYT13, SYT14, SYT15, SYT2, SYT4, SYT7, TACC1, TACR1, TAFA2, TAL1, TAMALIN, TBC1D10C, TBC1D26, TBC1D28, TBC1D4, TBX15, TBX2, TBX3, TBX4, TBX5, TCEAL2, TCEAL7, TCF21, TCF4, TEF, TEK, TEKT1, TEKT2, TEKT3, TEKT4, TENT5B, TET1, TEX14, TFAP2A, TFAP2D, TFRC, TGFA, TGFBR2, TGFBR3, TGM1, THBD, THBS2, THNSL1, THSD1, TIE1, TIMP3, TINCR, TIPE3, TLL1, TLL2, TLR4, TLR8, TLX1, TM4SF4, TM6SF1, TMC2, TMC5, TMCC3, TMCO2, TMEFF2, TMEM100, TMEM106B, TMEM132C, TMEM132E, TMEM139, TMEM150B, TMEM151B, TMEM158, TMEM178A, TMEM212, TMEM220, TMEM229A, TMEM231, TMEM232, TMEM236, TMEM255B, TMEM273, TMEM47, TMEM74B, TMEM88, TMOD1, TMOD2, TMSB15A, TMT1A, TMTC1, TNC, TNFAIP3, TNFRSF10D, TNFRSF21, TNFSF11, TNFSF12, TNFSF13, TNFSF4, TNNC1, TNNI1, TNNT3, TNR, TNS1, TNS2, TNS3, TNXB, TOGARAM2, TOM1L2, TOP2A, TOX2, TOX3, TPD52, TPPP, TPPP3, TRARG1, TREML2, TRHDE, TRIM2, TRIM58, TRIM67, TRIM71, TRIM9, TRMT9B, TRPC3, TRPC4, TRPM1, TRPM6, TRPV2, TSHB, TSHR, TSLP, TSNAXIP1, TSPAN18, TSPAN32, TSPAN5, TSPAN6, TSPAN7, TTBK1, TTC16, TTC28, TTC29, TTC39C, TTC7B, TTK, TTLL10, TTLL7, TTN, TTYH1, TTYH3, TUBA4B, TUBB1, TUBB2B, TUBB6, TWF1, TWIST1, TXNDC17, TXNIP, TYROBP, UACA, UBASH3B, UBE2C, UBE2QL1, UGT8, UNC13C, UNC45B, UNC80, USHBP1, USP2, UTRN, VAMP2, VASH1, VCAN, VEGFD, VEPH1, VGF, VGLL3, VIM, VIP, VIPR1, VPS37D, VSIG10, VSIG4, VSIR, VSTM4, VTCN1, VWA3A, VWA3B, VWC2, VWF, WASF1, WASF3, WDR38, WDR62, WDR64, WDR93, WFDC1, WFDC2, WFIKKN2, WFS1, WIF1, WNK2, WNT11, WNT2B, WNT3, WNT3A, WNT7A, WNT9A, WT1, WWC2, XKR9, XKRX, XPOT, YBX2, YPEL4, ZBBX, ZBED2, ZBTB12, ZBTB16, ZBTB41, ZBTB47, ZC3H12B, ZCCHC24, ZDHHC19, ZDHHC9, ZEB1, ZEB2, ZFP36, ZFYVE9, ZHX3, ZIC1, ZIC2, ZIC4, ZMYND10, ZMYND15, ZNF107, ZNF217, ZNF280B, ZNF322, ZNF331, ZNF365, ZNF366, ZNF385B, ZNF385D
